Paper: PMC7179838
Gene lists read by software from the paper's tables and supplementary files (Rummagene). Names were converted to human gene symbols, whatever the organism studied; row order is not kept.

Column: v1.xml-Table_3-Unnamed_0
Genes (12): NOTCH4 H2AC11 SLC17A3 POM121L2 ZNF184 BTN3A2 BTN2A2 BTN2A1 SLC17A1 H2BC11 PRSS16 HLA-C
